Source: Rummagene, which extracts columns of genes from supplementary tables. Genes are given as human symbols even where the study used another organism, and not in the table's order.

Genes (10): SLC35B1 OSGEPL1 DNAH5 RBM6 PITRM1 SLC16A12 FOXO6 DNHD1 SVEP1 UGT2A1
Column: 41525_2021_263_MOESM2_ESM.xlsx-Homozygous_N_10-gene_symbol
Caption: sequence directly, or that could impact it indirectly by altering splicing or other regulatory sequences**1**  Supplementary Data 1

Genes (11): RUNX2 SPTB KCNJ18 ATXN7 FGF9 DNM1L UBE3A TTN PBX1 SCN1A SLC16A12
Column: 41525_2021_263_MOESM2_ESM.xlsx-Autosomal_dominant_N_11-gene_symbol
Caption: sequence directly, or that could impact it indirectly by altering splicing or other regulatory sequences**1**  Supplementary Data 1

Genes (6): SPTBN1 SVEP1 PCDH9 TAOK3 NCOR2 TP73
Column: 41525_2021_263_MOESM2_ESM.xlsx-Constrained_N_6-gene_symbol
Caption: sequence directly, or that could impact it indirectly by altering splicing or other regulatory sequences**1**  Supplementary Data 1

Genes (5): TP73 PCDH9 TAOK3 SPTBN1 SVEP1
Column: 41525_2021_263_MOESM2_ESM.xlsx-Constrained_N_6-spx_gene
Caption: sequence directly, or that could impact it indirectly by altering splicing or other regulatory sequences**1**  Supplementary Data 1

Genes (10): POLB RARB MARCHF1 LRBA EYS CAMK1D PRKN RELL1 AP1B1 ZCWPW1
Column: 41525_2021_263_MOESM3_ESM.xlsx-Sibling_1-gene_symbol
Caption: the variant was detected on chromosome 4, with start position 151,516,001 and end position 151,5**2**  Supplementary Data 2

Genes (13): IGDCC4 RABGEF1 RELL1 CALCRL PLEKHG4B IWS1 LRBA PPP6R2 WWOX RARB MARCHF1 DAPK2 EYS
Column: 41525_2021_263_MOESM3_ESM.xlsx-Sibling_2-gene_symbol
Caption: the variant was detected on chromosome 4, with start position 151,516,001 and end position 151,5**2**  Supplementary Data 2

Genes (5): LRBA PLEKHG4B IGDCC4 SPRR2F KRT73
Column: 41525_2021_263_MOESM3_ESM.xlsx-Sibling_2-cds_symbol
Caption: the variant was detected on chromosome 4, with start position 151,516,001 and end position 151,5**2**  Supplementary Data 2

Paper: PMC8602677
